Gene lists read by software from the paper's tables and supplementary files (Rummagene). Names were converted to human gene symbols, whatever the organism studied; row order is not kept.

Genes (12): ABL1, ABL2, BMX, FES, FRK, FYN, LCK, LYN, SRC, SRMS, TEC, TNK1
Column: media-10.xlsx-relative_frequencies-sample_name
Caption: landing-pad control and used to determine the relative growth of the kinase (Figure 3d, **Table S9**)

Genes (20): ABL1, ABL2, BMX, FES, FRK, FYN, IRAK4, LCK, LYN, NEK6, NEK7, RAF1, SRC, SRMS, SYK, TBK1, TEC, TLK2, TNK1, VRK1
Column: media-3.xlsx-CRISPR-gene_name; media-3.xlsx-kinase_dead-gene_name; media-9.xlsx-AUC_simps-gene_name_dead
Caption: al, 2016. All oligonucleotides used for the construction of these strains are given in **Table S2**

Genes (17): ABL1, ABL2, BMX, FES, FRK, FYN, LCK, LYN, RAF1, SRC, SRMS, SYK, TBK1, TEC, TLK2, TNK1, VRK1
Column: media-3.xlsx-validation-Usage_universal_or_gene_specific_oligos_for_longer_genes
Caption: al, 2016. All oligonucleotides used for the construction of these strains are given in **Table S2**

Paper: PMC10592693
